Paper: PMC2651185
Gene lists read by software from the paper's tables and supplementary files (Rummagene). Names were converted to human gene symbols, whatever the organism studied; row order is not kept.

Column: 1471-2164-10-24.nxml--GPCR
Caption: GPCR genes not found in the dog and/or rodent genomes are listed in Table **3**  Human GPCR genes that are missing (not found in genome assemblies) or are pseudogenes in dog and/or rodentsEMR2EMR3GPR144AGTR1CCR1FPR1FPRL2GPR109BGPR135GPR148GPR150GPR32GPR42GPR75GPR78HTR1EMAS1LMCHR2MLNRMRGPREMRGPRX1MRGPRX2MRGPRX3MRGPRX4NPBWR2OPN1LWOXER1P2RY11P2RY4P2RY8RXFP4SSTR4TAAR1TAAR6TAAR8TAAR9
Genes (36): P2RY8 HCAR3 MLNR MAS1L MRGPRX4 TAAR1 GPR42 TAAR8 MRGPRE MCHR2 GPR32 MRGPRX1 MRGPRX2 TAAR6 SSTR4 CCR1 FPR3 GPR148 P2RY4 GPR150 NPBWR2 TAAR9 MRGPRX3 RXFP4 OPN1LW HTR1E ADGRD2 ADGRE3 GPR135 P2RY11 GPR78 ADGRE2 OXER1 FPR1 GPR75 AGTR1
